Paper: PMC10283065
Gene lists read by software from the paper's tables and supplementary files (Rummagene). Names were converted to human gene symbols, whatever the organism studied; row order is not kept.

Column: thnov13p3224s1.pdf-1-Intracellular
Caption: Supplementary tables  Click here for additional data file
Genes (6): AIM2 NLRC4 NLRP1 NLRP3 NOD1 NOD2
